Paper: PMC7709126
Gene lists read by software from the paper's tables and supplementary files (Rummagene). Names were converted to human gene symbols, whatever the organism studied; row order is not kept.

Column: antibodies-09-00064.nxml--Target
Caption: antibodies incorporating these technologies are being assessed in clinical trials, with some now approved (**Table 2**)  Fc engineered antibodies currently approved for clinical use or in late stage developmentCD20CCR4HER2CD19CTLA-4CD37PD-L1
Genes (6): CCR4 CD19 CD274 CD37 CTLA4 ERBB2
